Gene lists read by software from the paper's tables and supplementary files (Rummagene). Names were converted to human gene symbols, whatever the organism studied; row order is not kept.

Genes (274): ABCC11 ADGRE5 ADH1B ADIPOQ AGR3 AHSP AIF1 AKR1C1 AKR1C3 ALDH1A3 ANGPT2 ANKRD28 ANKRD29 APOBEC3A APOBEC3B APOC1 AQP1 AQP3 AR AVPR1A BACE2 BANK1 BASP1 BTNL9 C1QA C1QC C2orf42 C5orf46 C6orf132 CAV1 CAVIN2 CCDC80 CCL20 CCL5 CCL8 CCPG1 CCR7 CD14 CD163 CD19 CD1C CD247 CD27 CD274 CD3D CD3E CD3G CD4 CD68 CD69 CD79A CD79B CD80 CD83 CD86 CD8A CD8B CD9 CD93 CDC42EP1 CEACAM6 CEACAM8 CENPF CLCA2 CLDN4 CLDN5 CLEC14A CLEC9A CLECL1 CLIC6 COXFA4L2 COXFA4L3 CPA3 CRISPLD2 CSF3 CTH CTLA4 CTSG CTTN CX3CR1 CXCL12 CXCL16 CXCL5 CXCR4 CYP1A1 CYRIA CYTIP DAPK3 DERL3 DMKN DNAAF1 DNTTIP1 DPT DSC2 DSP DUSP2 DUSP5 EDN1 EDNRB EGFL7 EGFR EIF4EBP1 ELF5 ENAH EPCAM ERN1 ESM1 ESR1 FAM107B FASN FBLIM1 FBLN1 FCER1A FCER1G FCGR3A FGL2 FLNB FOXA1 FOXC2 FOXP3 FSTL3 GATA3 GJB2 GLIPR1 GNLY GPR183 GZMA GZMB GZMK HAVCR2 HMGA1 HOOK2 HOXD8 HOXD9 HPX IGF1 IGSF6 IL2RA IL2RG IL3RA IL7R ITGAM ITGAX ITM2C JUP KARS1 KDR KIT KLF5 KLRB1 KLRC1 KLRD1 KLRF1 KRT14 KRT15 KRT16 KRT23 KRT5 KRT6B LAG3 LDHB LEP LGALSL LIF LILRA4 LPL LPXN LRRC15 LTB LY86 LYZ MAP3K8 MDM2 MEDAG MKI67 MMP1 MMP12 MMP2 MMRN2 MNDA MPO MRC1 MS4A1 MUC6 MYBPC1 MYH11 MYLK MZB1 NCAM1 NKG7 NOSTRIN NPM3 OCIAD2 OPRPN OXTR PCLAF PCOLCE PDCD1 PDCD1LG2 PDE4A PDGFRA PDGFRB PDK4 PECAM1 PELI1 PGR PIGR PIM1 PLD4 POLR2J3 POSTN PPARG PRDM1 PRF1 PTGDS PTN PTPRC PTRHD1 RAB30 RAMP2 RAPGEF3 REXO4 RORC RTKN2 RUNX1 S100A14 S100A4 S100A8 SCGB2A1 SELL SERHL2 SERPINA3 SERPINB9 SFRP1 SFRP4 SLAMF1 SLAMF7 SLC25A37 SLC4A1 SMAP2 SMS SNAI1 SOX17 SOX18 SPIB SSTR2 STC1 SVIL TAC1 TACSTD2 TCEAL7 TCF15 TCF4 TCF7 TCIM TCL1A TENT5C TFAP2A THAP2 TIFA TIGIT TIMP4 TNFRSF17 TOP2A TPD52 TPSAB1 TRAF4 TRIB1 TUBB2B TYROBP UCP1 VWF ZEB1 ZEB2
Column: mmc2.xlsx-ST4A-gene

Genes (309): ABCC11 ACTA2 ACTG2 ADAM9 ADGRE5 ADH1B ADIPOQ AGR3 AHSP AIF1 AKR1C1 AKR1C3 ALDH1A3 ANGPT2 ANKRD28 ANKRD29 ANKRD30A APOBEC3A APOBEC3B APOC1 AQP1 AQP3 AR AVPR1A BACE2 BANK1 BASP1 BTNL9 C1QA C1QC C2orf42 C5orf46 C6orf132 CAV1 CAVIN2 CCDC6 CCDC80 CCL20 CCL5 CCL8 CCND1 CCPG1 CCR7 CD14 CD163 CD19 CD1C CD247 CD27 CD274 CD3D CD3E CD3G CD4 CD68 CD69 CD79A CD79B CD80 CD83 CD86 CD8A CD8B CD9 CD93 CDC42EP1 CDH1 CEACAM6 CEACAM8 CENPF CLCA2 CLDN4 CLDN5 CLEC14A CLEC9A CLECL1 CLIC6 COXFA4L2 COXFA4L3 CPA3 CRISPLD2 CSF3 CTH CTLA4 CTSG CTTN CX3CR1 CXCL12 CXCL16 CXCL5 CXCR4 CYP1A1 CYRIA CYTIP DAPK3 DERL3 DMKN DNAAF1 DNTTIP1 DPT DSC2 DSP DST DUSP2 DUSP5 EDN1 EDNRB EGFL7 EGFR EIF4EBP1 ELF3 ELF5 ENAH EPCAM ERBB2 ERN1 ESM1 ESR1 FAM107B FASN FBLIM1 FBLN1 FCER1A FCER1G FCGR3A FGL2 FLNB FOXA1 FOXC2 FOXP3 FSTL3 GATA3 GJB2 GLIPR1 GNLY GPR183 GZMA GZMB GZMK HAVCR2 HDC HMGA1 HOOK2 HOXD8 HOXD9 HPX IGF1 IGSF6 IL2RA IL2RG IL3RA IL7R ITGAM ITGAX ITM2C JUP KARS1 KDR KIT KLF5 KLRB1 KLRC1 KLRD1 KLRF1 KRT14 KRT15 KRT16 KRT23 KRT5 KRT6B KRT7 KRT8 LAG3 LARS1 LDHB LEP LGALSL LIF LILRA4 LPL LPXN LRRC15 LTB LUM LY86 LYZ MAP3K8 MDM2 MEDAG MKI67 MLPH MMP1 MMP12 MMP2 MMRN2 MNDA MPO MRC1 MS4A1 MUC6 MYBPC1 MYH11 MYLK MYO5B MZB1 NARS1 NCAM1 NKG7 NOSTRIN NPM3 OCIAD2 OPRPN OXTR PCLAF PCOLCE PDCD1 PDCD1LG2 PDE4A PDGFRA PDGFRB PDK4 PECAM1 PELI1 PGR PIGR PIM1 PLD4 POLR2J3 POSTN PPARG PRDM1 PRF1 PTGDS PTN PTPRC PTRHD1 RAB30 RAMP2 RAPGEF3 REXO4 RHOH RORC RTKN2 RUNX1 S100A14 S100A4 S100A8 SCD SCGB2A1 SDC4 SEC11C SEC24A SELL SERHL2 SERPINA3 SERPINB9 SFRP1 SFRP4 SH3YL1 SLAMF1 SLAMF7 SLC25A37 SLC4A1 SLC5A6 SMAP2 SMS SNAI1 SOX17 SOX18 SPIB SQLE SRPK1 SSTR2 STC1 SVIL TAC1 TACSTD2 TCEAL7 TCF15 TCF4 TCF7 TCIM TCL1A TENT5C TFAP2A THAP2 TIFA TIGIT TIMP4 TMEM147 TNFRSF17 TOMM7 TOP2A TPD52 TPSAB1 TRAF4 TRAPPC3 TRIB1 TUBA4A TUBB2B TYROBP UCP1 USP53 VOPP1 VWF WARS1 ZEB1 ZEB2 ZNF562
Column: mmc2.xlsx-ST4B-gene

Genes (46): ABCC11 ANKRD30A AR BCL9L BMI1 CDH1 CELF1 CTTN EPCAM ERBB2 ERN1 FASN FOXA1 GATA3 GRHL2 GSR HILPDA HOXD8 HPX ITM2C KRAS KRT23 KRT8 LARS1 LUM MLPH MTOR MUC1 NOSTRIN NQO1 PKM PRDX3 RB1 SCD SCGB2A1 SEC11C SEC24A SERHL2 SLC5A6 SMAP2 SOD1 TOP2A TRIB1 TXNRD1 USP53 ZNF296
Column: mmc2.xlsx-ST4C-gene

Genes (221): ABCC11 ACTA2 ACTG2 ADAM9 ADAR ADGRE5 AIF1 ALDH1A1 ALDH1A3 ANKRD30A APOBEC3B APOC1 AQP1 AR BACE2 BANK1 BASP1 BCL9L C1QA C1QC C5orf46 C6orf132 CAT CCDC6 CCDC80 CCL5 CCND1 CCR7 CD14 CD163 CD24 CD247 CD27 CD3E CD3G CD4 CD44 CD68 CD69 CD79A CD83 CD86 CD8A CD9 CD93 CDC42EP1 CDH1 CEACAM6 CELF1 CHI3L1 COL17A1 CRISPLD2 CTTN CXCL12 CXCL16 CXCR4 CYTIP DNTTIP1 DSC2 DSP DST DUSP5 EGFR EIF4EBP1 ENAH EPCAM ERBB2 ERBB3 ERN1 FAM107B FASN FBLN1 FCER1G FCGR3A FGL2 FLNB FOXA1 FSTL3 GATA3 GLIPR1 GPR183 GPX4 GRHL2 GSR GZMA HAVCR2 HILPDA HK1 HK2 HLA-B HLA-C HNRNPM HOXD8 IGSF6 IL2RG IL7R IRF1 IRF2 IRF6 ITGAM ITGAX ITGB1 ITGB3 ITGB4 ITM2C JUP KARS1 KLF5 KLRB1 KRAS KRT14 KRT23 KRT5 KRT6B KRT7 KRT8 LDHB LOXL1 LPL LPXN LRRC15 LTB LUM LYPD3 LYZ MAP3K8 MAPK14 MLPH MMP2 MMP9 MNDA MS4A1 MTOR MUC1 MYH11 MYLK MYO5B MZB1 NARS1 NFKB1 NOSTRIN NQO1 PDGFRA PDGFRB PECAM1 PIGR PIK3CA PIM1 PKM PML POSTN PRDM1 PRDX3 PROM1 PRRX1 PTBP1 PTEN PTGDS PTN PTPRC RAB30 RHOH RORC RUNX1 S100A14 S100A4 S100A8 SCD SCGB2A1 SDC4 SEC24A SELL SERHL2 SERPINA3 SERPINB9 SFPQ SFRP1 SFRP4 SH3YL1 SLAMF1 SLAMF7 SLC25A37 SLC5A6 SMAP2 SMARCA4 SMS SOD1 SPARC SPEN SQLE SRPK1 STAT3 STING1 SVIL TACSTD2 TCF4 TCF7 TCIM TENT5C TFAP2A TGFB1 TIMP1 TIMP2 TMEM147 TOMM7 TOP2A TPD52 TRAF4 TRAPPC3 TRIB1 TUBA4A TUBB2B TXNRD1 USP53 VIM VOPP1 WARS1 ZEB1 ZEB2 ZNF281 ZNF562
Column: mmc2.xlsx-ST4D-gene

Paper: PMC13810649
